Source: Rummagene, which extracts columns of genes from supplementary tables. Genes are given as human symbols even where the study used another organism, and not in the table's order.

Genes (6): CYBB, NOX1, DUOX2, NOX4, DUOX1, NOX5
Column: ott-11-3065.nxml--Gene
Caption: and NOX4 indicated significantly worse OS in grades II and III GC, respectively. From **Table 5**  Correlation of NOX members mRNA expression with different treatment of GC patientsNOX15-FU-based adjuvantNOX2NOX4NOX5DUOX1DUOX2

Paper: PMC5975617
